Gene lists read by software from the paper's tables and supplementary files (Rummagene). Names were converted to human gene symbols, whatever the organism studied; row order is not kept.

Genes (6): DDIT3, ERN1, GAPDH, IL1B, IL6, TNF
Column: 12967_2021_Article_2769.nxml--Gene

Paper: PMC7941911
